Paper: PMC12406534 (part 2 of 3)
Gene lists read by software from the paper's tables and supplementary files (Rummagene). Names were converted to human gene symbols, whatever the organism studied; row order is not kept.

Column: 12969_2025_1140_MOESM7_ESM.xlsx-Table_S8-Table_S8_TWAS_in_NTR_BLOOD_in_this_study
Genes (2389): AAMDC, ABAT, ABCC1, ABCC3, ABCC4, ABCC5, ABCG1, ABCG2, ABHD12B, ABHD17C, ABHD2, ABR, ABRACL, ACAD9, ACADM, ACAP1, ACAT1, ACAT2, ACCS, ACOX1, ACOX3, ACP2, ACP3, ACP6, ACSL5, ACSL6, ACTA2, ACTG1, ACTR1A, ACVR2B, ACYP2, ADAD2, ADAM17, ADAM28, ADAMDEC1, ADARB2, ADAT1, ADCK1, ADCY7, ADCY9, ADD2, ADGRE1, ADGRE2, ADI1, ADIPOR1, ADK, ADM, ADORA2B, ADPRH, ADPRM, ADSS2, AFAP1, AFDN, AFF1, AFF3, AFG2B, AGA, AGAP5, AGBL3, AGTRAP, AHI1, AIMP2, AIRIM, AK5, AKAP10, AKAP7, AKIRIN2, AKR1C3, AKR1E2, ALCAM, ALDH1A1, ALDH2, ALDH3A2, ALDH5A1, ALDH8A1, ALDOC, ALG11, ALKBH1, ALKBH3, ALMS1, ALOX12, ALOX15, ALOX5, ALOX5AP, ALPK1, ALS2, AMACR, AMIGO2, AMT, ANAPC13, ANGEL2, ANK1, ANK3, ANKDD1A, ANKEF1, ANKH, ANKIB1, ANKRA2, ANKRD10, ANKRD27, ANKRD28, ANKRD34B, ANKRD37, ANKRD44, ANKRD55, ANP32E, ANPEP, ANXA1, ANXA11, ANXA3, ANXA5, ANXA6, AOAH, AOPEP, AP3S2, AP4E1, APBA2, APMAP, APOBEC3B, APOBEC3F, APOBEC3G, APOL1, APOL2, APPL2, ARAP2, ARF3, ARFIP1, ARHGAP15, ARHGAP19, ARHGAP22, ARHGAP24, ARHGAP31, ARHGDIB, ARHGEF18, ARHGEF3, ARID1A, ARK2N, ARL14EP, ARL16, ARL4C, ARL6IP1, ARL6IP4, ARL6IP5, ARLN, ARMC5, ARNT, ARPC2, ARPC5, ARRB2, ARRDC4, ARRDC5, ARSB, AS3MT, ASAH1, ASAP1, ASB13, ASB3, ASCC1, ASCC2, ASGR2, ASL, ASNS, ASNSD1, ASPH, ASPN, ASRGL1, ATF1, ATF6, ATG10, ATL2, ATOH8, ATP13A1, ATP2A2, ATP5IF1, ATP5MC3, ATP5MJ, ATP6V0D1, ATP6V1A, ATP6V1E1, ATP8A1, ATRAID, AVL9, B3GALNT2, B3GALT6, B3GAT2, B3GNT2, B4GALT4, BACH2, BAG3, BAG4, BAG5, BAIAP2L1, BANF1, BASP1, BAZ2B, BBS2, BBS9, BCAS4, BCAT1, BCCIP, BCDIN3D, BCKDK, BCL7A, BEAN1, BEGAIN, BET1L, BFSP1, BHLHE40, BIN1, BIN3, BLCAP, BLOC1S2, BLTP3A, BLVRA, BMERB1, BMP2K, BORA, BORCS5, BORCS7, BPHL, BPI, BRD3, BRI3BP, BSCL2, BST1, BTBD7, BTG2, BTN2A1, BTN2A2, BTN3A1, BTN3A2, BTNL3, BTNL8, BTNL9, BUD23, C11orf21, C1QL3, C1QTNF7, C1orf174, C1orf87, C20orf96, C21orf91, C2orf68, C4BPA, C5orf22, C5orf58, C7orf25, C9orf72, C9orf78, CA2, CA6, CACNB2, CALCRL, CALHM6, CALM3, CALML4, CALR, CAMK1, CAMK1D, CAMK2D, CAMKK2, CAMTA2, CAP1, CAPG, CAPN2, CARD16, CARD8, CARHSP1, CARMIL1, CARS1, CASP1, CASP10, CASP4, CASP5, CASP6, CASP7, CASP8, CAST, CAT, CBLN3, CBR1, CBR3, CBS, CC2D2A, CC2D2B, CCAR2, CCDC125, CCDC127, CCDC146, CCDC163, CCDC167, CCDC174, CCDC18, CCDC198, CCDC32, CCDC7, CCDC90B, CCDC91, CCK, CCL28, CCL3, CCL4, CCM2L, CCNT2, CCR1, CCR2, CCR3, CCR5, CCS, CCSAP, CCSER2, CCT3, CD101, CD14, CD151, CD160, CD164, CD177, CD1E, CD200R1, CD22, CD300C, CD300E, CD300LB, CD300LF, CD302, CD36, CD37, CD40, CD44, CD52, CD53, CD55, CD59, CD84, CD9, CD93, CDA, CDC123, CDC14A, CDC16, CDC42EP1, CDCA7L, CDH2, CDK11A, CDK2AP1, CDK5R1, CDKL1, CDKN2AIP, CDKN2B, CDS2, CEACAM21, CELF2, CENPK, CENPP, CEP104, CEP128, CEP19, CEP192, CEP43, CEP63, CEP78, CEP97, CERK, CFAP210, CFAP95, CFAP97, CFD, CFL2, CFLAR, CGREF1, CHD7, CHI3L1, CHI3L2, CHLSN, CHMP4B, CHN2, CHPT1, CHRNB2, CHRNE, CHST11, CHST13, CHSY1, CHURC1, CIAO1, CIB1, CIMAP2, CIPC, CKAP2, CKAP4, CKLF, CKMT2, CLCN3, CLCN6, CLCNKB, CLDN20, CLEC12A, CLEC12B, CLEC1B, CLEC4F, CLEC5A, CLEC7A, CLEC9A, CLHC1, CLIC4, CLIP1, CLK4, CLMP, CLN6, CLOCK, CLTB, CLTCL1, CMBL, CMC2, CMTM3, CMTM7, CNDP2, CNGA1, CNIH1, CNIH4, CNN2, CNOT1, CNOT9, CNP, CNPPD1, CNR2, CNRIP1, CNTNAP2, COA1, COA6, COG5, COL18A1, COL9A3, COLGALT2, COPA, COPB1, COPG2, COPS3, COPS5, COQ2, COQ5, COQ8A, CORO1C, CORO2A, COX15, COX6B1, COX6C, COX7A2L, CPA5, CPD, CPEB2, CPEB4, CPED1, CPM, CPNE1, CPNE3, CPVL, CRCP, CREB5, CREG1, CRELD2, CRIM1, CRIPT, CRISP3, CRISPLD2, CRKL, CRLF3, CROCC, CRYZ, CSF1R, CSGALNACT1, CSNK1A1L, CST7, CSTA, CSTB, CSTF3, CTBP1, CTBS, CTC1, CTHRC1, CTNNA1, CTNNAL1, CTNNB1, CTSB, CTSC, CTSH, CTSK, CTSW, CTSZ, CTXN2, CUL2, CX3CR1, CXCL16, CXCL5, CXCL8, CXCR1, CXCR2, CXCR6, CYBA, CYBRD1, CYP1B1, CYP26B1, CYP27A1, CYP4F12, CYP4F3, CYP4V2, CYSTM1, DAP, DAPK1, DAPP1, DCAF4, DCAKD, DCBLD1, DCLK2, DCTD, DCTN5, DDA1, DDAH2, DDB2, DDT, DDX11, DDX17, DDX18, DDX5, DDX59, DDX60L, DEDD, DEF6, DEFA4, DEGS1, DEMA1, DENND11, DENND1C, DENND3, DEPDC5, DGKD, DGKQ, DGLUCY, DHDDS, DHRS12, DHRS9, DHX32, DHX35, DHX38, DHX58, DIMT1, DIP2A, DIS3L, DISC1, DLD, DLEU7, DLST, DLX6, DMAC2, DNAAF11, DNAAF2, DNAAF5, DNAH7, DNAI7, DNAJB1, DNAJB5, DNAJB6, DNASE1L3, DNASE2, DND1, DNLZ, DOCK10, DOCK7, DOCK8, DOK4, DOK6, DPEP2, DPEP3, DPY19L3, DPYSL4, DR1, DRC8, DRICH1, DSC1, DSE, DSP, DTD1, DTD2, DTWD1, DUOX1, DUS2, DUSP18, DUSP5, DYNC1LI1, DYNLL2, DYNLT1, DZIP3, E2F3, EAF2, EBLN2, EBPL, ECD, ECE1, ECHDC1, ECHDC2, ECM2, EEF1AKMT3, EFCAB14, EFR3A, EGLN1, EHHADH, EIF2AK4, EIF2B1, EIF4E3, EIF4EBP2, EIF6, ELAPOR1, ELMO1, ELMO2, ELOA, ELOF1, ELOVL7, ELP2, ELP3, ELP5, EMC1, EMC8, EML4, ENC1, ENDOD1, ENDOU, ENOSF1, ENPP6, ENTPD1, ENTPD3, ENTPD4, EOMES, EP300, EPB41, EPB41L2, EPB41L3, EPCIP, EPHA4, EPHB1, EPHB4, EPM2A, EPPK1, EPS8, EPSTI1, ERAP1, ERAP2, ERGIC3, ERI1, ERICH1, ERMAP, ERMP1, ERN1, ERO1A, ERO1B, ESR2, ESRP2, ESYT2, ETFA, ETV7, EXO5, EXOC2, EXOG, EXOSC6, EXOSC9, EYA3, F11R, F13A1, F2RL1, F2RL2, F5, FADD, FADS2, FADS6, FAM107B, FAM110A, FAM114A2, FAM117B, FAM13B, FAM171A1, FAM174C, FAM177A1, FAM177B, FAM184A, FAM185A, FAM3B, FAM43A, FAN1, FANCA, FARP1, FAS, FASTKD1, FBH1, FBLN5, FBN2, FBXL13, FBXL15, FBXL17, FBXL5, FBXO3, FCER1A, FCER1G, FCGBP, FCGR2B, FCHO2, FCN1, FCRL1, FCRL2, FCRL3, FCRL5, FDFT1, FECH, FEM1C, FEZ2, FGFBP2, FGFR1, FGFR2, FGL2, FHIP1A, FHIT, FHL3, FKBP15, FKBP1A, FKBP9, FLACC1, FLCN, FLI1, FLOT1, FLVCR1, FMN1, FMNL3, FN3K, FN3KRP, FNBP1, FNBP1L, FNIP2, FNTB, FOLR3, FOXRED1, FOXRED2, FPR1, FPR2, FRAT1, FRAT2, FRMD3, FTSJ3, FUCA1, FUT8, FXN, FXYD5, FYCO1, FZD1, GAA, GALC, GALNS, GALNT14, GALNT6, GALT, GAPT, GAR1, GAS7, GASK1B, GATAD2A, GATM, GBE1, GBP3, GCC2, GCFC2, GCM1, GCOM1, GDI2, GDPD5, GEN1, GET1, GFPT1, GGACT, GGCX, GGNBP2, GGPS1, GHRL, GIMAP1, GIMAP4, GIMAP5, GIMAP8, GINM1, GINS4, GIT2, GLIPR1, GLMP, GLRX5, GM2A, GMCL1, GMPPB, GNA12, GNG2, GNG7, GNRHR, GNS, GOLGA4, GOLGA7, GOLM1, GORASP2, GP6, GPATCH2L, GPCPD1, GPD1L, GPD2, GPN3, GPNMB, GPR141, GPR146, GPR155, GPR160, GPR162, GPR180, GPR22, GPR27, GPR52, GPX4, GPX7, GRAMD1C, GRAMD2B, GRAP, GRB2, GRIK1, GRINA, GRIP1, GSAP, GSDMA, GSDMB, GSN, GSTM3, GSTM4, GSTT1, GTF2A2, GTF2F2, GTF2H1, GTPBP10, GUF1, GUSB, GYPB, H1-0, H2AC6, H2AC8, H2AZ1, H2BC5, H3-4, H3C2, H3C6, H4C13, H4C2, H4C4, H4C6, H4C8, H6PD, HAGH, HAL, HAND2, HAUS4, HAVCR1, HBG1, HBP1, HBQ1, HCLS1, HDGFL3, HEATR1, HEATR3, HEATR4, HEBP1, HELB, HEMK2, HERPUD1, HES6, HEY1, HIF1AN, HINT1, HIP1, HIVEP2, HK2, HKDC1, HLA-A, HLA-B, HLA-DOA, HLA-DOB, HLA-DPA1, HLA-DPB1, HLA-DQA1, HLA-DRA, HLA-DRB5, HLA-F, HLA-G, HM13, HMGN4, HMGXB3, HNRNPAB, HNRNPD, HNRNPDL, HNRNPM, HOXA2, HOXB2, HP, HPCAL1, HPCAL4, HS2ST1, HS3ST4, HSBP1L1, HSD17B11, HSD17B13, HSD17B4, HSDL2, HSP90AA1, HSPA1B, HSPBAP1, HTATIP2, HUS1, HVCN1, IAH1, IARS1, IBA57, ICOSLG, ID1, IDO1, IER2, IER3, IFI30, IFI35, IFITM2, IFITM3, IFNAR1, IFNAR2, IFNG, IFRD1, IFT57, IFT88, IGFBP3, IGFLR1, IGHMBP2, IGSF6, IKZF1, IKZF3, IL12RB2, IL15RA, IL16, IL17RA, IL18R1, IL18RAP, IL1R2, IL1RAP, IL1RN, IL21R, IL24, IL26, IL33R, IL4R, IL7, ILRUN, IMMT, IMPA2, INHBB, INIP, INKA2, INO80, INO80E, INPP4B, INPP5B, INSIG1, INTS4, INVS, IPMK, IPO8, IPPK, IQCE, IQGAP1, IQGAP2, IRAG1, IRAK3, IRF1, IRF2BPL, ISCA2, ISCU, ISG15, ISG20, ITGA4, ITGAX, ITGB2, ITGB3BP, ITIH2, ITIH4, ITLN1, ITM2B, ITPA, ITPKC, ITSN1, ITSN2, IVD, IVNS1ABP, JADE1, JAGN1, JAK1, JAML, JARID2, JMY, JUN, JUP, KANK1, KANK2, KANSL1, KAT2B, KAT6A, KATNA1, KAZN, KBTBD7, KCNAB1, KCNAB2, KCNH3, KCNJ1, KCNJ15, KCNN4, KCNQ5, KCNS2, KCTD10, KCTD20, KDM1B, KDM5A, KDM6B, KDM7A, KHNYN, KIAA0319, KIAA0753, KIF11, KIF1B, KIF5A, KIFBP, KIN, KLB, KLC1, KLC3, KLHDC3, KLHDC4, KLHL11, KLHL3, KLHL5, KLHL8, KLK1, KLKB1, KLRC1, KLRC3, KLRC4, KLRD1, KNOP1, KNSTRN, KPNA1, KREMEN1, KRR1, KRT1, KRT10, KRT2, KRT23, KRT77, KSR1, KYNU, LACTB2, LAMC1, LANCL2, LAP3, LAPTM5, LARP1, LARS1, LAX1, LBH, LCA5L, LCLAT1, LCMT2, LCP2, LDHC, LDLRAP1, LEPROT, LETMD1, LGALS12, LGALS2, LGALS8, LGALS9, LGALSL, LHFPL2, LHPP, LIAT1, LILRA1, LILRA2, LILRA3, LIMD2, LIMK1, LIN7C, LIPA, LIPC, LIPN, LIPT1, LLGL2, LMAN1, LMBR1, LMBRD1, LMTK1, LNPEP, LOC728392, LONP2, LPAR1, LPAR2, LPGAT1, LPIN2, LPL, LPP, LRIG1, LRMDA, LRP2BP, LRRC18, LRRC25, LRRC28, LRRC4, LRRC47, LRRC58, LRRC7, LRRC8B, LRRC8D, LRRFIP1, LRRFIP2, LRRK2, LRWD1, LSG1, LSM14A, LTA4H, LTAP1, LTO1, LY75, LYG2, LYRM2, LYRM7, LYZ, MACF1, MACROH2A1, MAD1L1, MADD, MAGEF1, MAK, MAK16, MAL, MAN1A1, MAN1B1, MAN2B2, MAN2C1, MANBA, MANEA, MAP1LC3B, MAP2K5, MAP3K20, MAP3K3, MAP3K5, MAP3K7CL, MAP7D1, MAPK1, MAPK9, MAPKAP1, MAPKAPK3, MAPRE2, MARCO, MBLAC1, MBTPS1, MCC, MCHR1, MCM3AP, MCM6, MCM7, MCM8, MCUB, MDGA1, MDM2, ME2, MEAF6, MED19, MED28, MED30, MED31, MEF2A, MEFV, MEPCE, MERTK, MESD, METTL18, METTL26, METTL4, METTL8, MFHAS1, MFN2, MFSD6, MFSD8, MGME1, MGMT, MGST2, MGST3, MICA, MICAL1, MICB, MIER1, MIF, MIMS2, MINK1, MIPOL1, MKNK1, MKRN2, MLH3, MLKL, MLLT11, MMAA, MMUT, MNDA, MON1B, MORN3, MPEG1, MPHOSPH6, MPO, MPP2, MPP7, MPPE1, MPZ, MPZL2, MR1, MRE11, MRPL10, MRPL18, MRPL2, MRPL21, MRPL30, MRPL34, MRPL35, MRPL39, MRPL42, MRPL43, MRPL48, MRPL51, MRPL54, MRPL9, MRPS10, MRPS18C, MRPS21, MRPS24, MS4A14, MS4A6A, MS4A7, MSANTD4, MSH2, MSH3, MSR1, MSRA, MSRB2, MSRB3, MT1F, MT2A, MTARC1, MTCH2, MTERF4, MTFR1, MTG2, MTHFR, MTHFS, MTHFSD, MTMR10, MTMR11, MTNAP1, MTRF1, MTSS1, MTUS1, MUC20, MVB12B, MX1, MXI1, MXRA7, MYEF2, MYH11, MYL12A, MYO18A, MYOM1, MYOM2, MYRIP, N4BP2, NAAA, NABP2, NACA, NACA2, NAGK, NALF1, NAPEPLD, NAPG, NAPRT, NATD1, NAXD, NBN, NBR1, NCALD, NCAPD2, NCAPG2, NCF2, NCK2, NCKIPSD, NCOA4, NCOA6, NCOR1, NCSTN, NDE1, NDFIP1, NDN, NDRG3, NDST1, NDUFA10, NDUFA12, NDUFA6, NDUFB1, NDUFB2, NDUFB4, NDUFC2, NDUFS2, NDUFS5, NDUFV3, NEB, NEBL, NECAP2, NECTIN2, NEDD1, NEIL2, NEK1, NEK3, NEK6, NELFCD, NELL2, NEO1, NFAT5, NFE2L1, NFKBIA, NFKBIZ, NFXL1, NHERF1, NIN, NINJ1, NIPA2, NIPAL2, NIT2, NKX3-1, NLN, NLRC3, NLRC5, NLRP2, NLRP6, NME8, NMI, NMRK1, NMT2, NNT, NOC3L, NOD1, NOD2, NOP10, NOP53, NOP58, NPAT, NPC2, NPEPL1, NPEPPS, NPHP3, NPTX1, NPY5R, NQO2, NR1D1, NRBF2, NRG1, NSFL1C, NSG1, NSUN2, NSUN4, NSUN6, NT5DC3, NT5M, NTAN1, NTPCR, NUCB1, NUCB2, NUDT12, NUDT2, NUFIP2, NUP42, NUP43, NUP58, NUP88, NUSAP1, NXPE3, OAS1, OAS3, OASL, OCIAD1, OGN, OLA1, OLFM1, OLIG1, OLIG2, OMD, OPRL1, OR2AK2, OR2L2, OR2W3, ORAI2, ORMDL1, ORMDL3, OSBPL8, OSCAR, OSGEP, OSTF1, OTX1, P2RX1, P2RX7, P2RY13, P2RY14, P3H2, PAAF1, PABPC4, PACSIN2, PADI2, PADI4, PAFAH1B2, PAFAH2, PAG1, PAIP2B, PAK1, PALM2AKAP2, PAM, PANX1, PAPSS1, PAQR6, PAQR7, PAQR8, PARK7, PARM1, PARN, PARP1, PARP14, PARP15, PARP9, PASK, PATJ, PATL2, PCED1A, PCED1B, PCGF3, PCMTD2, PCNX1, PCP4L1, PCYT1A, PDC, PDCD6IP, PDE5A, PDE8B, PDHB, PDIA6, PDXDC1, PDXK, PDZD8, PDZK1IP1, PDZRN3, PEAK1, PEAK3, PELI1, PELO, PER3, PEX6, PF4V1, PFDN5, PFKP, PFN2, PGAP6, PGBD4, PGLYRP1, PGM1, PGM2, PGM5, PGPEP1, PHACTR1, PHACTR4, PHF11, PHLPP1, PI3, PIAS2, PIAS4, PICALM, PICK1, PID1, PIGG, PIGP, PIGS, PIGX, PIK3IP1, PIK3R3, PILRB, PIM3, PINK1, PIP4K2A, PIP4K2B, PISD, PITPNA, PITRM1, PJA2, PKHD1L1, PKNOX1, PKP4, PLA2G4C, PLAA, PLAAT3, PLAGL1, PLB1, PLBD1, PLCB4, PLCL1, PLCL2, PLD6, PLEK, PLEKHA1, PLEKHM1, PLIN2, PLN, PLOD1, PLSCR1, PLXDC1, PMM2, PNPT1, POFUT3, POLB, POLI, POLM, POLR1D, POLR1H, POLR2L, POLR3F, POLR3G, POLR3K, POP5, POU2AF1, POU2AF3, POU6F1, PPARGC1A, PPFIA4, PPFIBP2, PPIC, PPIE, PPIL3, PPIL6, PPIP5K2, PPM1F, PPM1K, PPP1R12A, PPP1R14A, PPP1R17, PPP1R21, PPP1R3B, PPP1R9A, PPP2R1B, PPP2R3C, PPP2R5A, PPP3CC, PPP4R1, PPP6C, PPP6R2, PPT1, PPWD1, PRAM1, PRCP, PRDM1, PRDM5, PRDM8, PRDX3, PRDX6, PRH2, PRIM1, PRKAB1, PRKACB, PRKAR1A, PRKAR2B, PRKCA, PRKCB, PRKD3, PRMT2, PROCA1, PROK2, PRORP, PRPF38A, PRR4, PRRC1, PRUNE1, PRUNE2, PRXL2A, PSAP, PSD4, PSEN1, PSMB1, PSMB3, PSMB7, PSMB8, PSMD13, PSTPIP2, PTCH1, PTDSS1, PTGDR, PTGR2, PTGR3, PTGS2, PTK2B, PTPN12, PTPN18, PTPN7, PTPRJ, PTPRM, PTPRN2, PTTG1IP, PTTG2, PVALB, PVRIG, PWP1, PXK, PXYLP1, PYCR2, PYGB, PYM1, PYROXD2, QDPR, QKI, QRICH1, R3HCC1, R3HDM4, RAB11FIP4, RAB17, RAB20, RAB23, RAB27A, RAB29, RAB30, RAB31, RAB38, RAB3IP, RAB6A, RABGAP1, RABGGTA, RAC2, RAD23B, RAD51C, RAD54B, RALA, RALB, RALBP1, RAP1GAP, RAPGEF1, RAPGEF2, RAPGEF3, RASA3, RASSF4, RBBP5, RBIS, RBL2, RBM26, RBM43, RBM6, RBP7, RBPMS2, RCBTB1, RCC1, RCCD1, RCSD1, RCVRN, RDH13, REEP1, REEP5, RELCH, RELT, REPS1, RERE, RESF1, RETREG3, RETSAT, REX1BD, RFLNB, RFWD3, RGP1, RGS10, RGS2, RHCE, RHD, RHOBTB3, RHOU, RIC3, RIF1, RIN1, RMI2, RMND5A, RNASE2, RNASE3, RNASE4, RNASE6, RNASEH2B, RNASET2, RNF114, RNF13, RNF14, RNF150, RNF166, RNF167, RNF168, RNF175, RNF182, RNF185, RNF187, RNF19B, RNF2, RNF41, RNF43, RNF44, RNF8, RNFT1, RNGTT, RNMT, RNPEP, ROBO3, RPA2, RPAP1, RPAP2, RPAP3, RPF2, RPH3A, RPIA, RPL13, RPL22L1, RPL35A, RPL36AL, RPL41, RPL8, RPN1, RPP14, RPRM, RPS20, RPS23, RPS5, RPS9, RPTOR, RRAGD, RRP12, RSBN1L, RSPH3, RSU1, RTF1, RTKN2, RTL6, RTN1, RUBCNL, RUFY1, RUNX2, RWDD2B, RWDD3, RYBP, RYR3, S100A8, S100B, S100P, SAAL1, SAMD12, SAMD9L, SAMHD1, SAP18, SARAF, SARNP, SAT2, SAYSD1, SBF2, SBNO1, SCAMP2, SCAP, SCCPDH, SCD5, SCFD1, SCGB3A1, SCGB3A2, SCLT1, SCO2, SCP2, SCRG1, SCRN1, SCRN3, SDCCAG8, SDF2, SDHAF3, SDR39U1, SEC13, SEC14L1, SEC14L4, SEC22C, SEC31B, SEC61A2, SEC61G, SECTM1, SELENOK, SELL, SEMA4A, SEMA4D, SEMA6A, SENP3, SENP6, SENP7, SERHL2, SERINC2, SERPINA1, SERPINB10, SERPINB6, SERPINB8, SERPINB9, SERPINF1, SERPING1, SERTAD2, SERTAD4, SESN1, SESN3, SESTD1, SETD9, SF3A3, SFXN3, SFXN4, SGCE, SGF29, SGO1, SH3BP1, SH3BP2, SH3BP5, SH3YL1, SHKBP1, SHMT1, SHTN1, SIDT1, SIDT2, SIGLEC10, SIGLEC12, SIGLEC14, SIGLEC5, SIK2, SIPA1L2, SIRAL1, SIRAL2, SIRPB2, SIRPD, SIRPG, SIX5, SKAP2, SLBP, SLC11A1, SLC12A1, SLC13A4, SLC14A1, SLC15A4, SLC18A2, SLC18B1, SLC19A2, SLC1A4, SLC20A1, SLC22A15, SLC22A23, SLC22A4, SLC22A5, SLC24A3, SLC24A4, SLC25A1, SLC25A16, SLC25A24, SLC25A32, SLC26A5, SLC28A2, SLC31A2, SLC35A1, SLC35B4, SLC35E4, SLC35F3, SLC36A1, SLC37A3, SLC38A1, SLC39A1, SLC39A9, SLC40A1, SLC44A4, SLC45A4, SLC48A1, SLC49A4, SLC60A2, SLC66A3, SLC67A2, SLC6A20, SLC6A6, SLC71A2, SLC7A6, SLC7A7, SLC7A8, SLC8A1, SLCO1A2, SLFN12L, SLFN13, SLFN14, SLFN5, SLPI, SMAD1, SMAD5, SMAP1, SMARCA4, SMARCB1, SMARCE1, SMCO4, SMDT1, SMG1, SMG5, SMIM8, SMOX, SMU1, SNAI3, SNAP29, SNAPC4, SNCA, SNRNP25, SNRNP27, SNRPB2, SNRPD3, SNTB2, SNX1, SNX11, SNX16, SNX18, SNX19, SNX2, SNX25, SNX27, SNX5, SNX6, SOAT1, SOCS2, SOFU1, SORT1, SP140, SP140L, SP4, SPAG7, SPATA1, SPATA20, SPECC1, SPIRE1, SPMIP3, SPOCK2, SPON1, SPP1, SPRTN, SPSB1, SPSB2, SPTBN1, SPTLC1, SPTLC2, SPX, SQSTM1, SRA1, SRD5A1, SRD5A3, SREK1IP1, SRPK1, SRPK2, SRXN1, SSBP2, SSH2, SSR3, SSU72, ST3GAL1, ST6GALNAC2, ST6GALNAC3, ST7L, STAMBP, STARD5, STAT6, STAU2, STEAP4, STIM2, STIMATE, STK10, STK17A, STK24, STK25, STK39, STN1, STX17, STX2, STX8, STXBP4, STYX, STYXL1, SULF2, SUN2, SUPT20H, SUPT3H, SUPT4H1, SURF1, SURF6, SUSD1, SUSD3, SUSD4, SVBP, SVIP, SYCP2L, SYCP3, SYK, SYNE2, SYNGR1, SYNJ2, SYNM, SYS1, TACC1, TACC3, TACSTD2, TADA2A, TADA2B, TAF1B, TAGAP, TAGLN, TAMM41, TANC2, TANGO2, TANK, TAOK3, TAP2, TAPBPL, TAS2R14, TAS2R19, TAS2R30, TAS2R4, TAS2R43, TAS2R46, TAS2R50, TASOR, TATDN2, TBC1D14, TBC1D30, TBC1D4, TBC1D7, TBCD, TBX19, TCF19, TCF7L1, TCHP, TCN1, TCP11L1, TCTN3, TDRD9, TDRKH, TECPR1, TEDDM1, TEF, TEK, TEN1, TERB2, TES, TFAM, TFIP11, TFRC, TGFBI, TGS1, THBD, THBS1, THBS3, THEM4, THEMIS2, THUMPD2, THUMPD3, TIAM1, TIAM2, TIFA, TIGD3, TIGIT, TIMM10, TIMM13, TIPIN, TJP2, TK2, TKT, TLDC2, TLE4, TLR1, TLR4, TLR5, TM2D2, TM9SF2, TMBIM4, TMCC2, TMCC3, TMED5, TMED7, TMEM106C, TMEM109, TMEM116, TMEM121B, TMEM140, TMEM144, TMEM147, TMEM154, TMEM156, TMEM158, TMEM176A, TMEM176B, TMEM204, TMEM220, TMEM245, TMEM252, TMEM258, TMEM41B, TMEM45B, TMEM50A, TMEM51, TMEM64, TMEM71, TMEM80, TMEM9, TMEM92, TMEM9B, TMOD2, TMPRSS11D, TMPRSS9, TMSB10, TMT1A, TMTC1, TMTC4, TMUB2, TMX4, TNFAIP6, TNFRSF10B, TNFRSF1B, TNFRSF9, TNFSF12, TNFSF14, TNFSF8, TNNT1, TNNT3, TNPO3, TNRC6A, TNS1, TOM1, TOMM34, TOMM5, TOPORS, TOR1A, TOR1AIP1, TP53I3, TPBG, TPCN2, TPD52, TPGS2, TPH1, TPK1, TPM1, TPM2, TPM3, TPRG1L, TPST1, TRA2A, TRABD2A, TRAF3IP3, TRAK1, TRAM2, TRAP1, TRAPPC12, TRAPPC4, TRDMT1, TREM1, TREML4, TRIB2, TRIM27, TRIM35, TRIM37, TRIM4, TRIM66, TRIM68, TRIM8, TRIT1, TRMO, TRMT112, TRPM6, TRPT1, TSEN2, TSEN34, TSGA10, TSHZ3, TSPAN16, TSPAN2, TSPAN3, TSR1, TSTD1, TTC12, TTC3, TTC32, TTC38, TTC39B, TTC5, TTC9, TTF2, TTLL3, TTLL4, TUBB2A, TUBB6, TUBD1, TUBG2, TXK, TXNDC15, TXNDC16, TXNRD1, TYSND1, TYW1, TYW2, U2AF1, U2AF1L4, UBA6, UBA7, UBE2D1, UBE2E3, UBE2F, UBE3B, UCP1, UCP2, UEVLD, UFD1, UFL1, UFSP1, UGDH, UGP2, UGT2B11, UQCC1, UQCRH, URM1, USB1, USF1, USP15, USP22, USP3, USP34, USP37, USP4, USP45, USP53, USP8, UTP14C, UTP23, UTS2, UVSSA, VAMP3, VAMP4, VAMP5, VAMP8, VAPA, VAPB, VASH1, VAV3, VCP, VDR, VKORC1L1, VNN1, VNN2, VPS29, VPS41, VPS53, VRK3, VSIG10, VSTM1, VTI1A, VWA5A, VWDE, WARS1, WBP1L, WDFY2, WDFY4, WDR1, WDR37, WDR5B, WDR7, WDR82, WDR91, WDSUB1, WEE1, WHAMM, WIPI1, WIPI2, WLS, WNK1, WSB1, WWP2, XBP1, XPC, XPNPEP1, XRRA1, XYLB, YBEY, YBX3, YIPF5, YME1L1, YTHDC2, YWHAB, YWHAH, ZACN, ZBTB37, ZBTB38, ZBTB43, ZBTB7B, ZBTB8A, ZC2HC1A, ZCCHC17, ZDHHC18, ZDHHC2, ZDHHC7, ZFAND2A, ZFP28, ZFP57, ZFP69B, ZFP90, ZHX2, ZKSCAN7, ZMAT3, ZMIZ2, ZNF100, ZNF106, ZNF121, ZNF132, ZNF140, ZNF143, ZNF155, ZNF160, ZNF169, ZNF205, ZNF213, ZNF23, ZNF253, ZNF257, ZNF260, ZNF264, ZNF266, ZNF281, ZNF316, ZNF318, ZNF324, ZNF333, ZNF337, ZNF354A, ZNF391, ZNF397, ZNF417, ZNF429, ZNF460, ZNF48, ZNF484, ZNF497, ZNF502, ZNF514, ZNF544, ZNF561, ZNF568, ZNF586, ZNF589, ZNF595, ZNF605, ZNF622, ZNF623, ZNF626, ZNF641, ZNF66, ZNF664, ZNF697, ZNF710, ZNF718, ZNF727, ZNF738, ZNF749, ZNF76, ZNF772, ZNF773, ZNF780A, ZNF793, ZNF804A, ZNF83, ZNF880, ZNF91, ZRANB1, ZSCAN29, ZSCAN32, ZSWIM7, ZYG11B, ZYX

Column: 12969_2025_1140_MOESM7_ESM.xlsx-Table_S12-Unnamed_2
Genes (1533): A1BG, A2M, A2ML1, A4GALT, AARS1, ABHD10, ABO, ACAA1, ACADM, ACADVL, ACAN, ACAT1, ACAT2, ACBD6, ACE, ACOT13, ACP1, ACP3, ACP5, ACP6, ACTN1, ACVRL1, ACYP2, ADA2, ADAM22, ADAM23, ADAMTS13, ADAMTS5, ADAMTSL1, ADAMTSL2, ADGRE2, ADGRF5, ADGRG1, ADH1A, ADH1B, ADH1C, ADH4, ADH5, ADH6, ADH7, ADIPOQ, ADK, ADSS1, AFM, AFP, AGER, AGFG1, AGRN, AGRP, AGT, AHSG, AIDA, AIF1, AIF1L, AK1, AKR1A1, AKR1B1, AKR1C3, AKR1C4, AKR1D1, AKR7A2, AKR7A3, ALAD, ALCAM, ALDH3A1, ALDOC, ALKBH3, ALPG, ALPP, AMBP, AMIGO2, AMY1A, AMY2A, AMY2B, ANG, ANGPT1, ANGPT2, ANGPTL1, ANGPTL3, ANGPTL4, ANPEP, ANTXR2, ANXA1, ANXA11, ANXA2, ANXA4, ANXA7, AOC1, AP1G2, AP2A2, APCS, APEX1, APLP1, APLP2, APMAP, APOA4, APOA5, APOBEC3G, APOC1, APOC3, APOE, APOF, APOH, APOL1, APOL3, APOM, APP, APRT, ARF4, ARFIP1, ARHGAP1, ARHGAP25, ARHGAP45, ARHGDIB, ARHGEF25, ARL3, ARRB1, ARSB, ARSK, ART3, ART4, AS3MT, ASAH2, ASF1A, ASGR1, ASIP, ASL, ASPH, ASPN, ASRGL1, ATF6B, ATOX1, ATP1B2, ATRN, ATXN3, AZGP1, B3GAT3, B3GLCT, B3GNT2, B3GNT8, B4GALT1, B4GALT2, B4GALT6, B4GALT7, BCAM, BCAN, BCAT2, BCHE, BDH2, BDNF, BIN1, BLVRA, BLVRB, BMP1, BMP7, BMPER, BOC, BOLA1, BOLA3, BPGM, BPHL, BPI, BPIFB1, BPNT1, BPNT2, BRSK2, BST1, BTD, BTN3A1, BTN3A3, BTNL8, C11orf68, C1QC, C1QL1, C1QTNF3, C1QTNF5, C1QTNF9, C1R, C1RL, C1S, C2, C3, C4BPA, C5, C6, C7, C8G, C9, CA1, CA10, CA11, CA13, CA3, CA6, CAB39, CACNA2D3, CACYBP, CADM1, CADM2, CALCB, CALCOCO2, CAMK2D, CAPG, CAPN2, CAPZA1, CARS1, CASP3, CAT, CBL, CBLN1, CBLN4, CBR1, CBR3, CCDC126, CCDC134, CCDC80, CCL11, CCL14, CCL15, CCL16, CCL17, CCL18, CCL21, CCL22, CCL23, CCL25, CCL28, CCL3, CCL3L1, CCL5, CCL7, CCL8, CCM2, CCN4, CCN5, CCNH, CCT5, CD109, CD14, CD163, CD177, CD200, CD200R1, CD209, CD248, CD274, CD300A, CD300C, CD33, CD4, CD46, CD48, CD55, CD58, CD59, CD5L, CD68, CD72, CD8A, CDCP1, CDH17, CDH5, CDHR5, CDNF, CDON, CEACAM8, CEL, CELA2A, CEMIP2, CERT1, CES1, CFB, CFD, CFH, CFHR1, CFHR2, CFHR4, CFHR5, CFI, CHGA, CHI3L1, CHI3L2, CHIT1, CHKB, CHL1, CHMP2A, CHMP2B, CHRDL2, CHST1, CHST11, CHST12, CHST15, CHST4, CHST9, CILP2, CKMT1A, CLEC11A, CLEC12A, CLEC1B, CLEC3B, CLEC4C, CLEC4G, CLIC1, CLIC4, CLIC5, CLINT1, CLMP, CLN5, CLPS, CLSTN1, CLSTN2, CMPK1, CNDP1, CNN1, CNP, CNPY3, CNRIP1, CNTFR, CNTN1, CNTN2, CNTN4, CNTN5, CNTNAP2, COCH, COL10A1, COL11A2, COL15A1, COL18A1, COL2A1, COL6A1, COL6A2, COL6A3, COL9A1, COLEC10, COLEC11, COLEC12, COLGALT1, COMP, CP, CPA4, CPB1, CPB2, CPLX1, CPM, CPN2, CPNE1, CPOX, CPQ, CPXM1, CPZ, CR1, CR2, CRABP2, CRADD, CRAT, CREB3L4, CREG1, CRELD1, CRHBP, CRIPTO, CRISP2, CRISPLD2, CRK, CRKL, CRLF1, CROT, CRP, CRTAC1, CRTAM, CRYBB1, CRYZ, CSF1R, CSF2RB, CSK, CSRP1, CST1, CST2, CST3, CST4, CST5, CST6, CST7, CTRB1, CTRB2, CTSA, CTSB, CTSF, CTSH, CTSO, CTSS, CTSV, CTSZ, CX3CL1, CXCL1, CXCL11, CXCL12, CXCL16, CXCL2, CXCL6, CXCL9, CYB5A, CYB5D2, CYB5R2, DAPK2, DAPP1, DARS1, DARS2, DBI, DCLK1, DCN, DCXR, DDAH1, DDOST, DDT, DDX19A, DDX6, DECR1, DECR2, DEF6, DEFB1, DKK1, DKK2, DKK3, DKKL1, DLD, DLK1, DLK2, DLL1, DLL4, DMKN, DNAJA4, DNAJB11, DNAJB12, DNAJB4, DNAJC10, DNAJC17, DNAJC30, DNER, DNPH1, DOK2, DPEP1, DPEP2, DPP4, DPP7, DPT, DPY30, DSC2, DSCAM, DSG2, DTD1, DTD2, DTYMK, DUSP28, DUT, DYNLL2, EBI3, ECH1, ECI1, ECI2, ECM1, EDAR, EDDM3A, EDIL3, EFEMP1, EFNA3, EFNA4, EFNA5, EFNB2, EGF, EGFLAM, EGFR, EIF1AD, EIF2B1, EIF5A, ELANE, EMILIN3, ENDOU, ENG, ENGASE, ENO2, ENO3, ENPEP, ENPP2, ENPP5, ENPP7, ENTPD1, ENTPD5, ENTPD6, EPB41, EPHA1, EPHA10, EPHA2, EPHA4, EPHA5, EPHB1, EPHB2, EPHB4, EPHB6, ERAP1, ERAP2, ERBB3, ERLEC1, ERO1B, ESAM, ESD, ESM1, EVL, F10, F11, F13B, F2, F5, F7, FABP1, FABP2, FABP4, FAH, FAHD1, FAIM, FAM151A, FAM171B, FAM177A1, FAM20A, FAM20B, FAM234B, FAM3B, FAM3D, FAP, FAS, FASN, FBLN1, FBLN5, FBP1, FCER2, FCGR2A, FCGR2B, FCGR3A, FCGR3B, FCMR, FCN1, FCN2, FCN3, FCRL1, FCRL3, FCRL4, FCRL6, FCRLB, FER, FERMT3, FETUB, FGF2, FGF7, FGFBP1, FGFBP3, FGFR1, FGFR3, FGG, FGL1, FH, FHIT, FIS1, FJX1, FKBP1B, FKBP2, FKBP4, FKBP7, FLRT2, FLRT3, FLT4, FMOD, FN1, FOLH1, FOLR2, FOLR3, FREM2, FRZB, FSTL1, FSTL3, FSTL4, FUT3, FUT5, FUT8, FYN, G3BP1, GAA, GABARAPL2, GALK1, GALNT13, GALNT16, GALNT3, GAS1, GAS6, GBP1, GBP2, GC, GCA, GCDH, GCKR, GCLM, GDF15, GDI2, GFRA1, GFRA2, GFRAL, GGA1, GGA3, GGH, GHR, GKN2, GLCE, GLIPR1, GLIPR2, GLO1, GLRX, GLRX2, GLRX3, GLTPD2, GLUL, GM2A, GMFG, GMPR, GMPR2, GNGT2, GNLY, GNMT, GNPNAT1, GNPTG, GNRH2, GNS, GOLM1, GP1BA, GP5, GP6, GPC1, GPC5, GPD1, GPNMB, GPT, GPX1, GPX7, GRAMD1C, GRB2, GREM1, GREM2, GRHPR, GRN, GSK3A, GSN, GSR, GSS, GSTA1, GSTM1, GSTM3, GSTM4, GSTO1, GSTP1, GSTT2B, GSTZ1, GUCA2B, GUK1, GUSB, GXYLT1, GZMA, GZMK, H6PD, HADH, HAGH, HAPLN1, HAPLN4, HAVCR1, HAVCR2, HBEGF, HBZ, HDAC2, HDGF, HDGFL3, HDHD2, HEBP1, HEXB, HEXIM1, HGF, HGFAC, HHIP, HIBCH, HINT1, HK2, HK3, HLA-DQA2, HMBS, HNRNPAB, HP, HPCAL1, HPGDS, HRG, HS3ST3B1, HS6ST1, HS6ST3, HSD17B14, HSP90B1, HSPA13, HSPA1A, HSPB1, HSPG2, HSPH1, HTATIP2, HTN3, HTRA1, HYAL1, IBSP, ICAM1, ICAM5, ICOSLG, IDH1, IDI1, IDI2, IDUA, IFI16, IFNAR1, IFNL3, IFNLR1, IGDCC4, IGF1R, IGF2R, IGFALS, IGFBP2, IGFBP3, IGFBP6, IGFBP7, IGFLR1, IGLL1, IGLON5, IGSF3, IGSF8, IL10RB, IL11RA, IL12B, IL12RB1, IL15RA, IL16, IL17B, IL17RA, IL17RD, IL18BP, IL18R1, IL18RAP, IL1R1, IL1R2, IL1RAP, IL1RN, IL20RA, IL22RA2, IL23R, IL27RA, IL2RA, IL2RB, IL33R, IL36R, IL5RA, IL6R, IL6ST, IL7R, IL9, IMPA1, IMPDH1, INHBA, INHBB, INHBC, INPP5B, INSR, IRAG1, IRF3, ISG15, ISLR2, ISOC1, ITGA2, ITIH1, ITIH2, ITIH3, ITIH4, ITIH5, ITLN1, ITPA, IVD, JAG1, JAM3, JUND, KDR, KIAA1549L, KIFBP, KIR2DL3, KIR2DL4, KIRREL2, KL, KLB, KLC1, KLK10, KLK11, KLK13, KLK14, KLK15, KLK7, KLK8, KLKB1, KLRB1, KNG1, KPNA6, KREMEN1, KRT1, KRT5, KYAT3, KYNU, LAG3, LAMC2, LANCL1, LANCL2, LAP3, LAYN, LBP, LCP1, LCT, LDHA, LDLRAP1, LEAP2, LECT2, LEFTY2, LEPR, LGALS2, LGALS3, LGALS3BP, LGALS4, LGALS9, LGALSL, LGMN, LGR4, LGR5, LHB, LIFR, LILRA2, LILRA4, LILRA5, LILRA6, LILRB1, LILRB2, LILRB3, LILRB5, LIN7B, LINGO1, LIPN, LMAN2, LMAN2L, LOXL3, LPO, LRIG1, LRIG3, LRP10, LRP11, LRP4, LRP8, LRPAP1, LRRC15, LRRC32, LRRC4C, LRRTM2, LSAMP, LTA4H, LTBP4, LUM, LY75, LY86, LY9, LYN, LYPD3, LYVE1, MAN1A2, MAN1C1, MAN2B2, MANBA, MANEA, MANF, MANSC1, MANSC4, MAP1LC3B, MAP2K1, MAPK12, MAPK13, MAPK14, MAPK3, MAPK9, MAPKAPK2, MAPRE1, MAPRE2, MASP1, MATN2, MATN3, MATN4, MAX, MBL2, MCL1, MDGA1, MDGA2, MDH1, MDK, MESD, MET, METAP1, METTL24, MFAP2, MFAP4, MFGE8, MFNG, MGAT2, MGAT4B, MGAT4C, MGP, MIA, MICA, MICB, MIF, MINPP1, MLN, MMAB, MMP1, MMP10, MMP12, MMP13, MMP16, MMP19, MMP2, MMP7, MMP8, MMP9, MPO, MRC1, MRC2, MSMB, MSR1, MST1, MTHFD1, MTHFS, MTHFSD, MTIF3, MTRF1L, MUC16, MX1, MXRA7, MXRA8, MYBPC1, MYOC, MYOM2, NAAA, NADK, NAGK, NAGLU, NAGPA, NANS, NAP1L4, NAPA, NAXE, NBL1, NCAM1, NCAM2, NCAN, NCF1, NCK2, NCR1, NCR3, NDNF, NDST1, NECTIN2, NEGR1, NEK7, NELL1, NEO1, NFASC, NID1, NID2, NLGN1, NLGN2, NMB, NME2, NME4, NMI, NMRAL1, NMT2, NOG, NOTCH1, NOTCH3, NOTUM, NPDC1, NPNT, NPPB, NPTX1, NPTX2, NPTXR, NPW, NQO1, NQO2, NRP1, NRP2, NSFL1C, NT5C, NT5C2, NT5C3A, NT5C3B, NT5E, NTF3, NTM, NTN1, NTN4, NTNG1, NTRK2, NTRK3, NUCB1, NUDCD3, NUDT12, NUDT2, NUDT5, NUDT9, OAF, OBP2B, OGN, OLA1, OLFM1, OLFM2, OLFML3, OMD, OMG, OPRPN, OSMR, OVCA2, OXT, P4HB, PAK4, PAM, PARK7, PATE4, PCBD1, PCDH10, PCDH9, PCK1, PCNP, PCOLCE, PCOLCE2, PCSK1, PCSK2, PCSK7, PCSK9, PCYOX1, PDAP1, PDCD1LG2, PDCD5, PDCD6, PDCD6IP, PDE5A, PDGFD, PDGFRA, PDGFRB, PDGFRL, PDHX, PDIA3, PDIA5, PDLIM1, PDLIM4, PDXK, PEAR1, PEBP1, PENK, PF4, PF4V1, PFKM, PGAM2, PGD, PGLS, PGLYRP1, PGLYRP2, PGLYRP3, PGM1, PGP, PHPT1, PI3, PIANP, PIGR, PILRA, PIP, PIP4K2A, PKDCC, PKP2, PLA2G12B, PLA2G2A, PLA2G7, PLA2R1, PLAT, PLAU, PLAUR, PLCG1, PLCG2, PLD3, PLEK, PLEKHA1, PLEKHA7, PLG, PLOD2, PLTP, PLXNA1, PLXNA4, PLXNB2, PLXNC1, PLXND1, PMEL, PMM2, PNKP, PNLIPRP1, PNLIPRP2, PNP, POFUT1, POFUT3, POGLUT1, POGLUT3, POMGNT2, POR, POSTN, PPA1, PPCS, PPFIA1, PPIA, PPIC, PPID, PPIE, PPIF, PPIH, PPIL1, PPM1A, PPME1, PPP1R1A, PPP2R5A, PPT1, PRCP, PRDX1, PRDX3, PRDX6, PREP, PRG3, PRKCA, PRKCB, PRKCSH, PROC, PROK2, PROS1, PRPSAP1, PRPSAP2, PRSS1, PRSS2, PRSS22, PRSS3, PRSS57, PRSS8, PRTN3, PRXL2A, PSAP, PSAPL1, PSAT1, PSG3, PSG4, PSG5, PSG7, PSG9, PSMB1, PSMB4, PSMD9, PSME2, PTGDS, PTGFRN, PTGR1, PTGR3, PTK7, PTN, PTPRJ, PTPRU, PXDN, PYGL, PYY, PZP, QDPR, QPCT, QPCTL, QSOX2, RAB1A, RAB21, RAB5A, RAB6B, RAC1, RAD23B, RARRES1, RARRES2, RBM17, RBP1, RBP4, RBP5, RBP7, RDX, RECQL, REG1A, REG1B, REG3A, REG3G, REG4, RELT, REN, RET, RETN, REXO2, RFK, RGMA, RGMB, RHOC, RIDA, RIPK2, RMDN1, RNASE1, RNASE2, RNASE3, RNASE4, RNASE6, RNASET2, RNPEP, ROBO1, ROR1, ROR2, RPE, RPIA, RPN1, RRM1, RRM2B, RSPO1, RSPO3, RSPO4, RTN4IP1, RTN4R, RTP4, S100A12, S100A14, S100A16, S100A2, S100A4, S100A6, S100A7, S100A9, SAA1, SAA2, SAA4, SAR1A, SARS2, SAT2, SBDS, SCARA5, SCARF1, SCARF2, SCG3, SCGB3A1, SCIN, SCO2, SCUBE1, SCUBE3, SECTM1, SELE, SELENOM, SELENOW, SELL, SELP, SELPLG, SEMA3C, SEMA3E, SEMA3G, SEMA4A, SEMA4D, SEMA5A, SEMA6A, SEMA6B, SERPINA1, SERPINA10, SERPINA11, SERPINA12, SERPINA3, SERPINA4, SERPINA5, SERPINA9, SERPINB1, SERPINB5, SERPINB8, SERPIND1, SERPINE1, SERPINE2, SERPINF1, SERPINF2, SERPING1, SERPINH1, SEZ6L, SFRP1, SFRP4, SFTPB, SFTPD, SH3BGRL2, SH3BGRL3, SH3BP2, SH3GLB2, SHANK3, SHBG, SHC1, SHH, SHMT1, SIGLEC12, SIGLEC14, SIGLEC15, SIGLEC5, SIGLEC6, SIGLEC7, SIGLEC9, SIRPA, SIRPB1, SIRPG, SLAMF1, SLAMF6, SLAMF7, SLIT2, SLITRK1, SLITRK3, SLITRK5, SLITRK6, SLPI, SMAD1, SMAD2, SMAP1, SMOC1, SMOC2, SMPD1, SMPDL3A, SMTN, SNTB1, SNUPN, SNX1, SNX8, SOD3, SORD, SPARC, SPARCL1, SPATA20, SPHK1, SPINK1, SPINK2, SPINK4, SPINK5, SPINK6, SPINK7, SPINT1, SPINT2, SPINT3, SPOCK2, SPOCK3, SPON1, SPON2, SPP1, SRA1, SRGN, SRI, SRL, ST13, ST3GAL1, ST3GAL6, ST8SIA6, STAMBP, STARD5, STAT3, STAT6, STC1, STIM1, STMN1, STX7, STX8, SUGT1, SULT1A3, SULT2A1, SUMO3, SVEP1, SWAP70, SYK, TAC1, TAFA5, TAGLN2, TALDO1, TAPBP, TAPBPL, TARS1, TAX1BP3, TBCB, TBCE, TBL2, TCL1A, TCN1, TCN2, TEC, TEK, TESC, TF, TFF1, TFF2, TFPI2, TFRC, TGFBI, TGFBR3, TGM2, TGM4, THBS2, THBS3, THBS4, THG1L, THSD1, TIE1, TIGIT, TIMD4, TIMP2, TIMP3, TIMP4, TINAGL1, TIRAP, TLL1, TLR1, TLR3, TMEFF1, TMEM106B, TMEM132A, TMEM132B, TMEM132C, TMEM132D, TMEM190, TMPO, TNC, TNFAIP3, TNFAIP6, TNFAIP8, TNFRSF10D, TNFRSF11B, TNFRSF17, TNFRSF19, TNFRSF1A, TNFRSF1B, TNFRSF21, TNFRSF6B, TNFSF12, TNFSF13B, TNFSF15, TNFSF8, TNR, TNXB, TOLLIP, TP53I3, TPI1, TPP1, TPSAB1, TPSB2, TPST1, TPST2, TPT1, TRABD2A, TREM1, TREM2, TREML2, TRIL, TRIM3, TRIP10, TSG101, TSTD1, TWSG1, TXNDC12, TXNDC15, TXNDC5, TXNL4B, TXNRD1, TYMP, TYRO3, UBASH3B, UBE2F, UBE2I, UBE2K, UBE2N, UCMA, UGDH, UGT1A1, UGT1A6, ULBP3, UNC45A, UNC5B, UNC5C, UNC5D, UPP1, UROD, UROS, USP15, USP8, UST, UXS1, VASN, VAT1, VCAM1, VEGFA, VEGFC, VIM, VIT, VNN2, VOPP1, VPS26A, VPS4A, VSIR, VTA1, VTI1B, VWA1, VWA2, VWC2, WARS1, WFDC1, WFDC2, WFDC5, WFIKKN1, WFIKKN2, WIF1, XCL2, XPNPEP1, XRCC4, XXYLT1, YWHAB, YWHAG, YWHAH, ZFAND1, ZYX
